Gene lists read by software from the paper's tables and supplementary files (Rummagene). Names were converted to human gene symbols, whatever the organism studied; row order is not kept.

Genes (22): SAMD12, MTA1, COL14A1, GPR132, A4GALT, MAL2, COLEC10, CFH, ITIH1, ARID1A, PACS2, AHSG, HNF4A, ADAMTS13, ABCA6, CCN3, BCHE, SARM1, HECTD4, NELFE, TNFRSF13B, CUEDC1
Column: TRC2-11-e70044-s003.docx-0-Nearest_Gene

Paper: PMC11746068
